Gene lists read by software from the paper's tables and supplementary files (Rummagene). Names were converted to human gene symbols, whatever the organism studied; row order is not kept.

Genes (7): VCAM1 IL6 IL1B ICAM1 TNF VEGFA CRP
Column: v1.xml-Table_2-Total_manganese_intake_mg_day

Genes (12): REL NKAP RELA RELB NFKB2 NFKBIB NKRF NKAPL NKIRAS1 NFKB1 NKIRAS2 NFKBIA
Column: v1.xml-Table_3-Total_manganese_intake_mg_day

Paper: PMC5844859
